Paper: PMC9546828
Source: Rummagene, which extracts columns of genes from supplementary tables. Genes are given as human symbols even where the study used another organism, and not in the table's order.

Column: 41389_2022_435_MOESM2_ESM.xlsx-Table_S1-Table_S1_Oligonucleotides_used_for_PCR_reactions
Caption: The human ZNF**1**  Supplemental Table S1
Genes (6): ID1, ACTB, MYC, GAPDH, ID3, ZNF148

Column: 41389_2022_435_MOESM5_ESM.xlsx-Table_S4-Table_S4_Upregulated_genes_upon_ZNF148_knockdown_P_adj_0_05_Fold_change_1_5
Caption: To gain further insight into the collective biological consequences of ZNF1**4**  Supplemental Table S4
Genes (223): HIVEP3, HTRA3, CYP4V2, SERPINA1, ZNF212, INPP1, TMEM45A, GLIS2, EEIG1, IFIT2, PIGQ, EXO5, ITGB6, PCDHGB1, ANGPT1, C1orf122, UAP1L1, S100A3, ABHD11, CYTH2, UBXN11, ADAMTS15, ABCA10, DDR1, CCNE2, CD74, PLEKHS1, CITED2, LMF2, HLA-B, EFNB2, TMEM229B, ATOH8, RRM2, ZC3HAV1, SAMD9L, PLAAT4, SYTL2, IDUA, CLU, GLS, GCLM, CSPG5, CFAP44, PEG10, GOSR1, ATXN7L3, SCAMP4, RNF38, IER5L, SLC40A1, MARCHF8, B3GALT5, H2AC6, TMEM263, DYNC1LI2, NEDD8-MDP1, SYNJ2, SUFU, AHCYL2, TACSTD2, CILK1, PCDHB13, UCK1, CASZ1, SYTL4, DOLK, PRDM11, RABIF, S100A4, PRR14L, TMEM87A, AKIRIN1, IFI35, IRF1, MAMDC4, FAM13B, IRAK1, KITLG, CCNK, PLEC, MYCBP2, AKR1C3, DOK3, SMAD6, SP140L, ACAA2, PPP4R3B, GBP5, PRDM5, PARP10, SLC38A12, AKAP6, SEMA6B, H4C8, COL1A2, ADAM28, GBA1, TCN2, CDAN1, CCNB3, NRCAM, ZNF326, C6orf47, DUSP10, SH3TC2, TMEM163, NBPF1, STX3, GPR137, FAM111B, EMSY, H2BC5, ARL6IP1, ACSL5, CBFB, ELFN2, MINDY1, GDE1, CSF1, CLDN2, KRT80, TBC1D13, AKR1C2, HAUS8, EIF6, KAZALD1, EPS8, NMI, ZNF772, BMP4, TAP1, LFNG, H1-2, CDC25A, SLC38A4, APOL1, ZBTB46, HMGN3, DIPK2A, MTERF2, CXorf38, RWDD2B, SERP1, SAMHD1, ARFGAP2, DAB2IP, SLC2A8, EXOG, PTN, PLXNA1, ADORA2A, TRIB2, CABLES2, CYP1A1, PSME2, KLHL21, UPF3B, CASP2, STK40, XXYLT1, IRGQ, PLXNA4, ZNF841, ZNFX1, LSG1, EIF1AD, FAM120AOS, H2BC12, CTSD, PDE8B, VPS13C, RNF40, ID3, RGS19, FAT4, PRICKLE1, RIOX1, KNL1, NECAB3, CNTNAP3, PHLPP2, LYZ, EHD1, SH2B3, MPRIP, SLC10A3, COL6A1, PRDM2, PRAG1, ZNF362, TCN1, FEN1, FZD1, RAB43, SYNM, ACADVL, DNPEP, CENPL, DNAJC2, PYCR2, TULP3, DGCR8, TIMP3, TRIM11, TLR3, WDR47, KLHL12, DCLRE1C, PTPRG, EDNRB, IFI44, DGKI, ADAMTS9, ZNF32, GASK1B, HERC6, OAS2, MAPRE2, PLEKHB1, ESD, GBP3, ZCCHC24

Column: 41389_2022_435_MOESM4_ESM.xlsx-Table_S3-Table_S3_Downregulated_genes_upon_ZNF148_knockdown_P_adj_0_05_Fold_change_1_5
Caption: on the 298 downregulated and 229 upregulated genes (Fig. 5D, E and Supplemental Tables **3**)  Supplemental Table S3
Genes (291): ZMYM2, ENAH, OSMR, SIAE, CARD11, ZBTB10, MET, CLMN, SCN5A, PDE4DIP, IRF5, FANCD2, ZCCHC7, MRPL17, DNPH1, DNAJB12, DENND3, DUSP6, POLR1D, CDIP1, EPB41L2, HSP90B1, CORO2B, LPCAT4, DNAJC5, GPRC5B, SLC25A23, HPS3, FRMD6, ZMYND8, GAD1, RRAGD, GLUL, EIF2A, POLD4, CSPG4, KLF9, SACK1A, ST6GAL1, COL12A1, CHTOP, UBE2I, TTLL11, RUMY1, DHCR7, GMDS, EEF1A2, GRB7, CBX1, STEAP3, UXS1, TCEA3, HEXB, MUC1, CHRNB1, PTPRF, MYRF, MAN2A1, SAMD4A, CTSV, IFITM2, RAPGEF3, PPP1R13L, ASS1, PEAR1, TMEM65, TMEM132A, PNRC1, PLD1, FLI1, VWA1, HYI, IL32, IL1B, STK32C, ARAP3, ABLIM3, ARHGAP45, SCG5, EPB41L4B, YPEL3, ASNS, ADGRG6, LLGL2, CD68, SORBS1, RBM41, RUMY2, FBXO44, EPB41L1, MAPRE3, ZNF148, LAMC2, MID1IP1, CRIP2, IGF2, GRIP1, PLAT, IL1A, NCEH1, TUBB6, PDZK1IP1, MAP3K15, MCCC1, TMPRSS2, NPDC1, PPP2R3B, ARHGEF10L, MYH14, NRP2, MGST1, ADAM8, PFKM, P3H2, TRIR, FSTL1, NNMT, EIF4B, SELENBP1, PTPRB, PANX2, SERPINB1, TPM1, PKP4, LOX, NDUFS1, TPCN1, FGF5, TCF7L2, SLC66A2, KCNQ4, SPINT1, HERC4, MAP7D3, SLC9A6, CCDC80, DNAH5, CLSTN1, MSMO1, THOC1, EGFR, DGKA, MRC2, PLEKHG5, MSLN, OXTR, SINHCAF, RECQL, DBNDD2, SOD2, SORBS3, ICAM5, PRRG1, TPM2, MYL12B, CACNB4, MBOAT2, MATN2, ING4, LEPR, SAA2, ADAMTSL4, SSH3, RNF144B, PAM, NAGS, DKK1, CAB39L, GALNS, ICAM1, CCN1, B4GALNT4, PTK7, EXTL2, GSDME, PXDN, ATP9A, PELP1, FAM171A2, THSD4, WFS1, PGGHG, LRP5, PALM, PTPRR, DGKH, BCL2, NUMB, MT1E, KSR1, LAMA5, PHTF2, E2F5, C2CD2, PDCD4, SPINT2, LYRM1, TMEM231, DENND1A, CFLAR, SERPINE1, ATP11C, DDX20, ZRSR2, PEX5, PORCN, PLPPR2, ANXA8, LRP10, CELSR1, EOGT, FILIP1L, YWHAZ, LRIG1, TENM2, NICN1, TMEM107, FADS3, NPC1, CIMAP1B, PLCXD2, CHD3, PLOD2, NHS, SUCLG2, ARRB1, RAB11FIP1, SATB1, PDHX, GPRC5A, ANKRD1, SCNN1D, INSIG1, ANLN, TESMIN, CD55, ANKIB1, HLTF, SLC75A1, CELSR3, FHL2, ZNF704, STT3B, P2RX5, PPP1R26, ITGB4, PSG4, RHPN1, DBNDD1, CHCHD10, CFB, PLD2, PALLD, PRSS12, LIMCH1, AGRN, LCN2, ISY1-RAB43, SLC25A29, BEX3, TATDN3, FYN, SERPING1, PPP2R5A, TFPI, SAT1, SRGAP1, ZUP1, TP53I11, GALNT3, ARMC9, IL6, MAFF, PRR11, NRSN2, FBXO3, ECSIT, EPHB2, F3, MRAS, FSTL3, LIMA1, ATP6AP2, ARFIP1, C3, B4GALT1, ZFP36L1, TRAF3IP2, NEGR1, GTPBP4, CDK18
